Paper: PMC8258962
Gene lists read by software from the paper's tables and supplementary files (Rummagene). Names were converted to human gene symbols, whatever the organism studied; row order is not kept.

Column: 13073_2021_927_MOESM3_ESM.xlsx-Table_S11-Unnamed_2
Caption: In total, 4**3**  Additional file 3: Supplementary Tables. Common disease summary information (Table S1). Multimorbidities among common diseases in the UK Biobank (Table S2). Multimorbidities interpreted by SNPs (Table S3). Multimorbidities interpreted by genes (Table S4). Multimorbidities interpreted by PPIs (Table S5). Multimorbidities interpreted by pathways (Table S6). Multimorbidities interpreted by genetic correlations (Table S7). Summary of universal hub diseases in the LG- and NG-networks (Table S8). Multimorbidity modules in the LG-network (Table S9). Multimorbidity modules in the NG-network (Table S10). Multimorbidity-drug-prescription relations derived from multimorbidity genes, drug targets and the UK Biobank self-report medications (Table S11). Multimorbidities among all diseases (including both common and rare diseases) in the UK Biobank (Table S12). Multimorbidity comparison with Jensen et al. [25] and Blair et al. [24] at different time windows (Table S13)
Genes (219): AAK1, ABCA1, ABO, ACADS, AGT, AK1, ALDH1A2, ALDH2, ANTXR1, APOE, AS3MT, AXL, BCKDK, BDNF, BLK, BMP4, BMPR1B, C1S, C4A, C4B, CACNA1D, CACNA1H, CACNB2, CAMK1D, CAMK2G, CAMK4, CASP7, CASP8, CD247, CD86, CFB, CHRNA3, CHRNA4, CHRNA5, CHRNB4, CLIC1, COX5A, CPNE1, CRHR1, CSF2, CSNK2B, CYP21A2, CYP26C1, DDAH2, DDR1, DDX39B, DHODH, DMC1, DPEP1, DRD2, EDNRA, EIF6, EPHB1, EPOR, ERBB2, F11, F2, F5, FADS1, FADS2, FBN2, FDFT1, FEN1, FES, FGA, FGB, FGG, FTO, FURIN, GABBR1, GALK1, GDF5, GGCX, GLDC, GPX1, GPX5, GPX6, GRM8, GSK3A, GSS, H1-4, HDAC4, HDAC5, HIBADH, HLA-A, HLA-B, HLA-DQA2, HLA-DQB1, HLA-DRB1, HNF1A, HPR, HSD17B8, HTR4, IGF2R, IL12B, IL2, IL2RA, IL2RB, IL4R, IL6, IL6R, INS, INSR, ITIH1, ITIH3, ITIH4, ITPR2, KAT5, KCNH2, KCNK3, KCNQ1, KLK3, KLKB1, LAMA5, LDLR, LPA, LPL, LTA, LTK, MAP2K5, MAP3K11, MAP3K4, MAPK4, MAPKAPK5, MAPT, MARK3, MAT2A, MC1R, MCL1, MDH1, MMP24, MPL, MRTFA, MSRA, MST1R, MTAP, NDUFS3, NEIL2, NEK4, NEU1, NFS1, NGF, NPEPPS, NR1H3, NRP1, NRXN1, NSF, NUDC, OAZ3, OPRL1, P2RY11, P3H2, P4HA2, P4HTM, PAM, PCCB, PCSK9, PDE8B, PIK3R3, PLCL1, PLEKHA1, PLG, PNMT, PPIC, PRKAG2, PRKAR2A, PRMT1, PROCR, PRSS8, PSMA4, PSMB8, PSMB9, PSMC3, PTK2, PTPN11, RAC1, RDH5, RELA, RHOA, RPS18, RPS6KA1, RXRB, SCARB1, SCYL1, SELE, SELP, SH2B3, SHBG, SIK3, SLC19A2, SLC22A4, SLC22A5, SLC25A20, SLC2A1, SLC38A3, SLC5A6, SMG6, SNRPD2, SNU13, SPIRE2, SPTBN1, SRR, STAT5B, SULT2A1, SUOX, TAOK2, TERT, TGFB1, TH, TLR9, TNF, TST, TUBB, TUBB3, TYR, UTRN, VARS1, VDR, VKORC1
